Paper: PMC6439275
Gene lists read by software from the paper's tables and supplementary files (Rummagene). Names were converted to human gene symbols, whatever the organism studied; row order is not kept.

Column: mmc1.xls-Sheet1-GSE16515
Caption: results of the initial 400 differentially expressed genes of each chip are depicted in **Table S1**  Table S1. The Raw Data for the Experimental Statistical Analysis of Figure 1A
Genes (391): AASS, ABCA5, ABHD17C, ACACB, ACADL, ACADM, ACAT1, ACSL5, ADAM8, ADAM9, ADGRF1, ADHFE1, ADORA2B, AGR2, AHNAK2, AKAP7, ALDH6A1, ALDOA, ALKAL2, AMIGO2, ANGPTL1, ANKRD22, ANLN, ANXA2, ANXA3, AOC1, AOX1, AP1S3, APOL1, AQP5, ARHGAP26, ARHGAP27, ARHGEF26, ASAP2, ASF1B, ASPHD2, ASPM, B3GNT3, BACE2, BBIP1, BCAS1, BEAN1, BHLHE40, BIK, BIRC5, BLACAT1, BMAL2, BMP4, BPGM, BTG2, BUB1B, C19orf33, C1GALT1, CAPG, CAPN8, CAVIN2, CBFA2T3, CCDC69, CCL20, CCNA2, CCNB1, CD55, CD58, CD9, CDC20, CDCA7, CDCP1, CDH3, CDK1, CEACAM1, CEACAM5, CEACAM6, CELSR1, CEMIP, CENPF, CENPK, CENPU, CEP55, CERS4, CIRBP, CKLF, CKS1B, CKS2, CLDN18, CLDN23, CLDN4, CLIC1, CLIC3, CNNM4, COL10A1, COL11A1, COL17A1, CORO2A, COXFA4L3, CRIP1, CSTB, CTSE, CXCL12, CXCL5, CYB5A, DIRAS3, DKK1, DLGAP5, DMD, DNM2, DNTTIP1, DPT, DTNA, E2F8, ECHDC3, ECM1, ECT2, EDAR, EDNRB, EFNA4, EFNA5, EFNB2, EGLN3, ELF4, ELL2, ELOVL2, ELOVL6, EPHA2, EPHX1, EPHX4, EPPK1, EPS8L1, EPS8L3, ERO1A, ERO1B, ESRRG, EZH2, EZR, F11R, FA2H, FAM107A, FANCI, FAT1, FERMT1, FGD6, FGFR1, FHL2, FIGN, FKBP11, FN1, FOXQ1, FREM1, FUT3, FXYD3, GALE, GALNT5, GAPDH, GCNT3, GJB2, GJB3, GKAP1, GOLM1, GPR155, GPRC5A, GPX2, GSTA4, HK2, HMMR, HOXA10, HOXB7, HOXC6, HS3ST1, ID1, IFI27, IGF2BP3, IGFBP3, IGFL2, IL1RAP, IL1RN, INAVA, INHBA, ISG15, ITGA2, ITGA3, ITGB4, ITPR3, JADE1, JPT1, KAT2B, KCNJ8, KCNK1, KCNN4, KIF11, KIF14, KIF2C, KIF4A, KLF15, KLF5, KLHL13, KLK10, KRT19, KRT7, KYNU, LAD1, LAMA3, LAMB3, LAMC2, LCN2, LDAF1, LDHA, LEMD1, LGALS3, LGALS3BP, LIFR, LIPH, LMO3, LMO7, LOXL2, LPCAT4, LY6E, MACC1, MAD1L1, MAD2L1, MAL2, MALL, MAMDC2, MARCKSL1, MBOAT2, MCOLN3, MCU, MELK, MET, MGLL, MIA, MISP, MKI67, MLPH, MMP11, MPP1, MREG, MSLN, MST1R, MT1E, MT1F, MT1G, MT1H, MT1HL1, MT1M, MT1X, MT2A, MTERF2, MTMR11, MUC13, MUCL3, MX2, MXD1, MYEOV, MYOF, MYRF, MYRIP, NAA16, NDC80, NECTIN4, NEK2, NFE2L3, NFIA, NHS, NIBAN1, NMI, NMU, NQO1, NUF2, NUSAP1, OAS1, OASL, OCIAD2, OSBPL10, OSBPL3, PAK3, PCLAF, PDK4, PERP, PFKP, PGK1, PHLDA2, PI3, PITX1, PKM, PLAC8, PLAU, PLAUR, PLCB1, PLEK2, PLPP4, PMAIP1, PPP1R3B, PRC1, PRR15, PRR5L, PRXL2B, PTGER4, PTK6, PTPRR, PTPRS, PTTG1, PTTG1IP, RACGAP1, RHBDL2, RMI2, RNF183, RNF39, RRM2, RTP4, RYR2, S100A10, S100A11, S100A14, S100A16, S100A6, S100P, SAMD9, SAT2, SDC1, SDR16C5, SEC11C, SERPINB5, SERPINI1, SETBP1, SFN, SFTA2, SGPP2, SHCBP1, SHISA2, SIDT2, SLC16A10, SLC17A4, SLC25A45, SLC2A1, SLC44A4, SLC4A11, SLC6A14, SLC6A8, SLC9B2, SLCO4A1, SLPI, SMAGP, SOCS7, SORD, SOX4, SSR4, STIL, STYK1, TAGLN2, TENT5C, TFAP2A, TFF1, TGFBR3, TIGD1, TM4SF1, TMC5, TMEM154, TMEM45B, TMPRSS3, TMPRSS4, TMSB10, TMT1A, TNFRSF21, TOP2A, TPBG, TPX2, TREM1, TRIM16, TRIM29, TRIM31, TRIM59, TRIP13, TRPM4, TRPV6, TSPAN1, TSPAN8, TTN, TUBA4A, UBE2C, UBE2S, UBE2T, ULBP2, UPP1, USH1C, VILL, VSIG2, WFDC2, WNT2, XBP1, ZG16B, ZMAT1, ZWINT

Column: mmc1.xls-Sheet1-GSE32676
Caption: results of the initial 400 differentially expressed genes of each chip are depicted in **Table S1**  Table S1. The Raw Data for the Experimental Statistical Analysis of Figure 1A
Genes (382): ABHD17C, ACKR1, ADAM9, ADAMTS1, ADAMTS15, ADAMTS3, ADH1B, ADRB2, AGR2, AGR3, AHNAK2, ALDH3B1, AMD1, ANK2, ANKRD22, ANLN, ANO1, ANXA10, ANXA3, AP1M2, APOLD1, ARHGAP32, ARL14, ASAP2, ASL, ASS1, ATP1B1, AVPR1A, B3GNT3, BAIAP2L1, BCAS1, BCL2L15, BIK, BLACAT1, BMAL2, C19orf33, C1orf116, CACNB3, CAMK2N1, CAPN8, CBLC, CCDC9B, CCL2, CCL8, CCN5, CCND1, CD163, CD46, CDC42BPA, CDCP1, CDH3, CDS1, CEACAM5, CEACAM6, CEP55, CFD, CFP, CGN, CH25H, CHL1, CHMP4C, CHRDL1, CLDN1, CLDN12, CLDN23, CLDN7, CORO2B, COXFA4L3, CREB3L4, CREM, CSRNP1, CST1, CST4, CTSE, CTTN, CYB5D1, CYP4F3, DCBLD1, DCUN1D3, DPT, DSG2, EDNRB, EFNA1, EFNB2, EHF, ELF3, ELMO1, ELMO3, EMP1, ENC1, EPPK1, EPS8L1, EPS8L3, ERBB3, ESRP1, EXPH5, F8, FA2H, FAHD1, FAM107A, FAM3D, FANCI, FAT1, FBXO32, FCN1, FERMT1, FGD6, FGR, FHL2, FLNB, FLRT3, FOLR2, FOSB, FOXL1, FOXQ1, FPR1, FUT2, FUT3, FXYD1, FXYD3, GALNT12, GALNT3, GALNT7, GCNT3, GDPD3, GINS1, GIPC1, GJB2, GJB3, GNG7, GPX3, GRAMD2B, GRK3, GRTP1, GTF2IRD1, H1-0, H2AC6, H2BC21, H2BC5, HAS1, HAS2, HDHD3, HMOX1, HOXB7, ID4, IFI27, IFT172, IL18RAP, IL1B, IL6, IL6R, INAVA, IPO4, IRF6, IRS1, ISG15, ITGA2, ITGA3, ITGA6, JPT1, JUP, KANK3, KCNK1, KCNN4, KDM6B, KLF5, KLHL15, KLK10, KLK7, KRT18, KRT19, KRT23, KRT7, KRT8, KRTCAP3, LAD1, LAMB3, LAMC2, LCN10, LCN2, LDAF1, LEMD1, LGALS3BP, LGALS4, LIFR, LILRB2, LIPH, LLGL2, LMO7, LPCAT4, LRRN3, LSR, LY6E, LYVE1, MACC1, MAL2, MBOAT2, MCU, MDK, MEDAG, MELK, MGAT4B, MISP, MLPH, MMP11, MMP19, MMRN1, MPZL2, MSLN, MST1R, MTMR11, MTUS2, MUC1, MUC20, MYC, MYH14, MYO1G, MYO6, MYRIP, NECTIN4, NEK2, NET1, NFATC1, NFATC2, NFE2L3, NFIL3, NMU, NPR1, NQO1, NR4A1, NR4A3, NREP, NTRK2, NXPE3, OAS1, OASL, OCIAD2, ODC1, OSR1, PAFAH1B3, PARP4, PDE3B, PDZK1IP1, PENK, PERP, PHACTR1, PHLDA2, PI3, PIM1, PLAC9, PLBD1, PLEK2, PLEKHA7, PLPP2, PLPP3, PLS1, PNRC1, PPL, PPP1R13L, PRELID2, PRKCI, PRR15, PRR15L, PRRG4, PRSS8, PRXL2B, PTGDS, PTK6, PTPRF, PTPRH, PTX3, RAB25, RAB27B, RAB39B, RAPGEFL1, RASD1, RHBDL2, RHPN2, RIOK1, RMI2, RTP4, RUSC1, S100A11, S100A12, S100A14, S100A16, S100A6, S100P, S1PR1, SACK1H, SAMD12, SCARA5, SCN3A, SDC1, SDC4, SDK1, SDR16C5, SELE, SEMA4B, SERPINB5, SFN, SFTA2, SGK1, SGPP2, SH2D4A, SHE, SHROOM3, SLC16A5, SLC39A11, SLC39A4, SLC41A1, SLC44A4, SLC4A11, SLC6A14, SLIT3, SLPI, SMAGP, SOCS2, SOCS3, SORD, SOX17, SOX4, SPA17, SPINT1, SPINT2, SRD5A3, ST14, ST6GALNAC1, STAP2, STIL, STK39, STYK1, TFAP2A, TFF1, TFF2, THBD, TIGD1, TJP3, TLNRD1, TMC4, TMC5, TMEM170B, TMEM45B, TMEM54, TMEM88, TMPRSS3, TMPRSS4, TMTC1, TNFRSF21, TOP2A, TOP6BL, TRIM29, TRIM31, TRPM4, TSPAN1, TSPAN15, TSPAN7, TSPAN8, TSPO, TSPOAP1, TSPYL2, TST, TUFT1, TWIST2, UBE2C, UBE2T, USH1C, USP54, VANGL1, VILL, VSIG2, WFDC2, WNT5A, WT1, XDH, YIF1B, ZBTB21, ZFP36, ZG16B, ZNF185, ZNF331, ZWINT

Column: mmc1.xls-Sheet1-GSE71989
Caption: results of the initial 400 differentially expressed genes of each chip are depicted in **Table S1**  Table S1. The Raw Data for the Experimental Statistical Analysis of Figure 1A
Genes (357): ABCC5, ABCG1, ACTL10, ACVR1, ADAM9, ADAMTSL5, AEBP1, AHCY, AHR, AKAP19, AKR7A3, ALDH1L1, ALKBH6, ANKRD27, ANKRD36B, ANPEP, ANXA1, ARGLU1, ARHGAP42, ARID4A, ARPC2, ARPIN, ASPN, ATP10D, ATP5F1D, AVPR1B, BBS2, BGN, BNIP2, BNIP3, BOD1L1, BPIFA3, BPIFB2, BTN3A3, C1orf216, C1orf54, C20orf141, CACNA2D1, CAMK2N2, CAMSAP2, CAPN3, CARD16, CASP1, CBLB, CCDC80, CCN1, CCN2, CD69, CDH11, CEP290, CFAP73, CFH, CKLF, CLEC11A, CNIH2, COL16A1, COL1A1, COL1A2, COL26A1, COL3A1, COL5A1, COL5A2, COL8A1, COMTD1, CPA5, CPSF4, CRIP1, CRLF3, CSNK2A2, CTHRC1, CTNND2, CTSC, CTSK, CXCL3, CYP11B2, DACT1, DCAF11, DCK, DDX39A, DKK3, DMXL2, DNAAF8, DNM1, DOC2B, DOCK11, DPYSL3, DZIP3, ECE2, ECM2, ECSIT, EDNRA, EED, EEF1AKMT3, EEF1D, EEIG2, EFCAB7, EFHC1, EFNB2, EGR2, EGR3, EHBP1L1, EIF3D, EMB, EMP1, EOGT, EPB41L4B, EPHA8, EPO, EXOC1, FAAH2, FANCL, FAR1, FBLN2, FBN1, FBXO25, FERRY3, FGF6, FGL1, FHL2, FOS, FSCN1, FZD7, GALNT9, GBP1, GBP2, GEM, GJB4, GLCE, GLIPR1, GLS2, GLT8D2, GPHN, GPR62, GPX8, GRAMD2B, GSAP, GSK3A, GZMA, HDAC11, HDGFL1, HEPH, HEYL, HHLA1, HLA-B, HLA-DMA, HLA-DPA1, HLA-DRA, HLA-F, HNRNPU, IER2, IFI16, IFT25, IFT80, IGBP1, IMPDH2, INHA, INHBA, INPP5J, INTS6L, INTU, ISLR, ITGBL1, JAGN1, JPH1, KCNK16, KDM7A, KRTAP13-1, LAMB2, LBH, LINGO3, LOXL1, LPAR6, LRCH1, LRP3, LSM7, LUM, LXN, LY75, LY96, MAP3K8, MAPK8IP1, MARS2, MASTL, MCUB, MDFIC, METTL4, MITD1, MLKL, MMP17, MN1, MPST, MYL7, MYLK2, MYOF, NAB1, NAP1L3, NBL1, NECAB2, NEMP1, NFIC, NFKBIL1, NHLRC3, NIPSNAP3A, NLE1, NLRC5, NOA1, NOB1, NPHP3, NREP, NTM, NUDT18, NUTM2B, NXNL1, ODF2L, OLFML1, OLFML2B, OMD, OR1F1, OR3A3, ORMDL3, OSBPL3, PABIR2, PALLD, PARP8, PCOLCE, PDGFA, PERM1, PHACTR2, PI4KA, PJVK, PLA2G4F, PLK2, PLXDC1, PLXDC2, PLXNA2, PLXNC1, PNMA1, POLR1D, POSTN, PPIP5K2, PPWD1, PRELID1, PRPF3, PRTFDC1, RAB28, RAB31, RAB3D, RAB4B, RAC2, RAP2C, RASA2, RBP1, RCOR2, RDH12, REEP6, REV1, RGS1, RHOBTB3, RND3, RNF213, ROBO1, RORC, RPL14, RPS11, RRS1, SANBR, SEC24D, SERPINE1, SERTAD2, SFRP2, SFRP4, SKIL, SLC1A4, SLC25A15, SLC25A22, SLC30A2, SLC35A5, SLC37A4, SLC39A10, SLC5A2, SLC7A1, SLC7A2, SLFN11, SLFN12, SLTM, SMARCAD1, SMC4, SMC6, SMIM1, SND1, SOX15, SPARC, SPATA31H1, SPON1, SPRED1, SPX, SRGAP2C, SSPN, SSTR4, STAC2, STEAP2, STING1, STK10, SULF1, SYTL2, TCF4, TDG, TEAD4, TEKTL1, TENT2, THBS3, THY1, TIFA, TIMM9, TKT, TM7SF2, TMEM119, TMEM121B, TMEM198, TMEM200A, TMEM200B, TMSB10, TMSB4X, TMX3, TPRN, TRANK1, TRAPPC6B, TRIM22, TRPC1, TSSK3, TTC14, UBA3, UHRF1, UTS2R, UVRAG, VIM, VIPR2, VPS13C, VRK1, WBP4, WDR11, WDR47, WDR93, XAF1, ZBTB1, ZBTB34, ZDHHC6, ZEB2, ZFC3H1, ZFPM1, ZFPM2, ZNF267, ZNF521, ZNF532, ZNF622, ZNF710, ZNRF4

Column: mmc1.xls-Sheet1-GSE101448
Caption: results of the initial 400 differentially expressed genes of each chip are depicted in **Table S1**  Table S1. The Raw Data for the Experimental Statistical Analysis of Figure 1A
Genes (366): A1CF, ABAT, ABCA5, ACADL, ADAM28, ADAM9, ADARB2, ADGRV1, ADHFE1, AKAP7, ALB, ALDOC, ALKAL2, ALOX5AP, AMHR2, AMY1B, AMY2B, ANGPT2, ANKEF1, ANPEP, ANTXR1, ANTXR2, AP2B1, AQP12A, AQP12B, AQP8, ARHGAP1, ARHGDIG, ARSK, ARSL, ATG2B, ATP2B4, ATP4A, AZGP1, B3GALNT2, BACE1, BHLHA15, BLCAP, BNIP3, BRSK2, C1QTNF6, C2, C2CD4B, C5, CA4, CALCB, CALML6, CAMK2N1, CAMK2N2, CAP1, CBFA2T3, CBS, CCDC110, CCKBR, CDC123, CDH23, CDNF, CELA2A, CELA2B, CELA3B, CEP55, CFAP221, CFAP43, CFAP70, CFAP91, CFL1, CHAD, CHRM3, CIROZ, CKLF, CLCNKA, CLDND2, CLPS, CNN2, COL1A1, COL1A2, CPA1, CPA2, CPA4, CPB1, CRABP2, CTHRC1, CTNND2, CTRB1, CTRB2, CTRL, CTSZ, CTTNBP2NL, CUZD1, CYP3A43, DHRS12, DNAH12, DNASE1, DUSP8, ECM1, EGF, ELF4, ELK1, EMID1, EMILIN1, ENKD1, ENTPD1, EPB41L4B, EPHX2, EPO, ERO1B, ERP27, F11, FAM149A, FAM3B, FBP2, FBXW12, FCHO1, FERMT3, FGL1, FHIP1A, FITM1, FLT3, FMNL3, FN1, GAMT, GATM, GBP2, GCAT, GDAP1, GFI1, GJB2, GKAP1, GLI2, GLS2, GMNN, GNAI2, GNMT, GP2, GPHA2, GPRC5A, GPT2, GRB10, GRPR, GSTA2, GUCA1C, H2AC14, H2BC14, HAPLN3, HDGF, HDHD2, HEXD, HOGA1, HOMER2, HOXB7, HOXC4, HPCAL4, HPN, HS6ST3, HUNK, IFI27, IFRD1, IGFBP2, IGFN1, IGSF5, IL2RA, IMPA2, INHBA, INPP4B, INPP5J, KANK1, KCNJ16, KCNJ5, KCNN2, KIRREL2, KLB, KLF15, KLK1, KLKB1, KYNU, LAMA4, LARP1, LARP1B, LEF1, LENG9, LGALS2, LGALS3BP, LIPJ, LMF2, LMO3, LPAR5, LRIG1, LYRM9, MAN2A2, MAP4K4, MAP6D1, MARCKSL1, MCOLN3, MCUB, MFGE8, MFSD6L, MICB, MKNK1, MLYCD, MMP11, MT1G, MT1H, MYH7, MYLK2, MYOF, N4BP2, NAGA, NBL1, NOMO3, NOS1, NOSIP, NPHS1, NQO1, NR5A2, NRCAM, NRG4, NSUN6, NSUN7, NT5DC2, NTM, NUCB2, NUPR1, OGFOD3, ONECUT1, OR10G8, OR10G9, OR4D5, OR8D4, OSBPL10, OXER1, P2RX1, PACS1, PAH, PBLD, PDIA2, PEBP4, PEX5L, PGBD5, PHYHIPL, PIWIL2, PKHD1, PKM, PLA2G1B, PLAAT4, PLAC8, PLAUR, PLCD3, PLCE1, PLEKHH3, PNLIPRP1, PNLIPRP2, PNMA1, POLI, POSTN, POU6F2, PPP2R2D, PRDX1, PRODH2, PRSS1, PRSS2, PRSS3, PSEN2, PSMB8, PSMD6, PTF1A, PTGS1, RAB31, RADIL, RBPJL, REG3G, RIC3, RNF186, RORC, RPH3AL, RRAS, RUNX2, RYR2, SAMD9, SARDH, SDK1, SEC63, SEL1L, SERPINI1, SERPINI2, SETD6, SFRP5, SH3BGRL3, SH3KBP1, SIDT2, SIL1, SLC15A3, SLC16A12, SLC17A4, SLC25A15, SLC25A34, SLC25A45, SLC2A1, SLC2A11, SLC30A2, SLC38A3, SLC38A5, SLC39A5, SLC41A1, SLC43A1, SLC5A9, SLC6A16, SLC6A6, SLC7A2, SLC8A2, SMN2, SNX8, SORBS2, SOX6, SPACA3, SPX, STX6, SYBU, SYCN, SYT6, SYTL1, TAGLN2, TBC1D24, TBC1D8, TC2N, TCEA3, TEX11, TGFB1I1, TGM2, TINAGL1, TMED6, TMEM131L, TMEM154, TMEM176B, TMEM266, TMEM52, TMSB10, TNFRSF21, TNFRSF4, TOP2A, TPST2, TRHDE, TRIM14, TRIM50, TRPV6, TTLL7, TTN, TTYH1, TUBA1C, TUBB3, TWIST1, TXNRD1, UBASH3B, UBE2T, UMOD, UNC79, VEPH1, VIPR2, WDFY2, WDR1, WNK2, YIPF2, ZCWPW2, ZFP2, ZNF189, ZNF433, ZNF782
